Paper: PMC8633184
Gene lists read by software from the paper's tables and supplementary files (Rummagene). Names were converted to human gene symbols, whatever the organism studied; row order is not kept.

Column: 41431_2021_939_MOESM2_ESM.xlsx-Filtered_variants-Gene
Caption: Supplementary Table 1
Genes (38): ANKLE1, ANKRD20A1, ARHGEF28, BOD1L1, COL24A1, DCAF8, DIO2, DNAH6, EXOC3, FBRSL1, FBXO16, FOXD1, FYCO1, GOLGA8S, GPR62, GTF3C5, HAPLN1, HSPG2, IFNW1, IMPDH2, IRAK4, KCNK4, KIF9, MFGE8, MMP17, MT-ND5, MUC4, PLBD1, POC1A, PUS7L, SIK1, SLC6A20, SVEP1, TBC1D3C, TBC1D3H, TM4SF19, ZDHHC11, ZNF395
